Paper: PMC3103418
Source: Rummagene, which extracts columns of genes from supplementary tables. Genes are given as human symbols even where the study used another organism, and not in the table's order.

Column: 1471-2350-12-55.nxml--Gene
Caption: frequency differences across the 52 populations (Figure 2A). The mean global FST for the **1**  A list of SNPs with significantly higher global FST (P < 0.05)CSKATXN2FADS2CCL4L2FUT2C6orf97SH2B3FTO
Genes (8): ATXN2 CCDC170 CCL4L2 CSK FADS2 FTO FUT2 SH2B3
